Paper: PMC4689110
Gene lists read by software from the paper's tables and supplementary files (Rummagene). Names were converted to human gene symbols, whatever the organism studied; row order is not kept.

Column: main.nxml--Code
Caption: records, namely single unique properties, and 16 fields, namely property characteristics or other variables. **Table 1**  Variables, measurement scales and coding systemsIDLATLONACCZMMMCTYPFLRMBRPRKAMTAMGEPLSRFPRC
Genes (11): SRF LAT AMACR LONP1 AMELX ID1 AMT PPRC1 DUSP4 PLK3 FLT3LG

Column: mmc1.xlsx-dataset-ZMM
Caption: Supplementary material
Genes (7): DIO2 DIO3 C2 C6 C3 C5 C7
